Source: Rummagene, which extracts columns of genes from supplementary tables. Genes are given as human symbols even where the study used another organism, and not in the table's order.

Genes (10): RPS28 RPS17 RPS16 FAU RPS29 RPS23 RPS13 PSMD1 RPS21 RPS15
Column: microorganisms-11-02993.nxml--Sample
Caption: 34 (19.4%) isolates that carried the sec gene. Other classical enterotoxins were not detected (**Table 4**)  Results of the detection of enterotoxin production in vitro using the RPLA method and the detection of classical sea-see genes using real-time PCR and classical PCRS1S2S3S4S8S11S12S13S14S15S16S17S21S22S23S28S29S30Total

Paper: PMC10745915
